Source: Rummagene, which extracts columns of genes from supplementary tables. Genes are given as human symbols even where the study used another organism, and not in the table's order.

Genes (9): APOC1, DRAXIN, LGI1, LGI2, NTSR2, PURA, SLC25A12, TP73, TSKU
Column: tp201494a.nxml--Gene_symbol
Caption: rather than in CpG islands or at the TSS (χ2 P-value=6 × 10−8; Supplementary **Table 3**)  100 Kb bins in the genome containing three or more significant loci in the output from methyAnalysis associated with Beck Depression QuestionnaireLRRC32, TSKUCOL9A2SLC2A2LGALS8LGI1MYO7APABPN1LOR1F1, ZNF205HPS3LOC100505545HIST1H4FPAOX, LOC619207SPACA7PITPNA-AS1NTSR2TXLNG2P, BCORP1TP73PLEKHG5SNORD38A, PLK3PAOXCD82CADM1VSX2, VRTNDIO2-AS1LOC253044OR1F1C17orf78CDC6ZNF419TMEM185B, INHBBSLC25A12CRYAALGI2PRR3FOXP4LOC100507254MIR183

Genes (24): C17orf78, CADM1, CD82, CDC6, COL9A2, CRYAA, FOXP4, H4C6, HPS3, LGALS8, LGI1, LGI2, MYO7A, NTSR2, OR1F1, PABPN1L, PAOX, PLEKHG5, PRR3, SLC25A12, SLC2A2, SPACA7, TP73, ZNF419
Column: tp201494a.nxml--Genes

Paper: PMC4203020
